Paper: PMC7706129
Gene lists read by software from the paper's tables and supplementary files (Rummagene). Names were converted to human gene symbols, whatever the organism studied; row order is not kept.

Column: med-2020-0114.nxml--Unnamed_0
Caption: regarding HNSC in total on ONCOMINE. Statistical details of Figure 1 are presented in **Table 1**  The significant changes in CCTs expression in mRNA transcriptional level between different types of head and neck squamous cancers and normal tissues (ONCOMINE database)CCT1CCT2Tongue squamous cell carcinomaOropharyngeal carcinomaFloor of the mouth carcinomaTongue carcinomaCCT3Oral cavity carcinomaCCT4CCT5CCT6CCT7CCT8
Genes (8): CCT3, CCT7, CCT6A, CCT5, TCP1, CCT4, CCT8, CCT2
